Paper: PMC3126830
Source: Rummagene, which extracts columns of genes from supplementary tables. Genes are given as human symbols even where the study used another organism, and not in the table's order.

Column: pone.0021464.s003.xls-Sheet1-Unnamed_1; pone.0021464.s002.xls-Sheet1-Unnamed_1
Caption: type 2 diabetes, but abolished the association between CRY2 and combined IFG/type 2 diabetes (**Table S3**)  Associations with type 2 diabetes-related quantitative traits, type 2 diabetes, IFG and combined IFG/type 2 diabetes in multivariate model.(XLS)  Click here for additional data file
Genes (9): GLIS3 ADRA2A MADD IGF1 IRS1 CRY2 C2CD4B FADS1 PROX1
